Gene lists read by software from the paper's tables and supplementary files (Rummagene). Names were converted to human gene symbols, whatever the organism studied; row order is not kept.

Genes (2438): CIC, TRIO, UBL5, CDIPT, LNPEP, ZNF256, FLNC, SUSD3, TMEM14C, MT1F, SARNP, FCHO1, ACTR6, PDIA3, KLF13, ARRB1, UQCC3, C12orf75, PAQR8, LPCAT3, FPGS, COQ8A, FAU, MRPL24, KAT7, UPK3BL1, ARHGEF39, P3H3, SAMD1, PXDC1, SLC35B2, ADPRS, EFR3B, RBFOX2, SWSAP1, LRRC14, STAT5A, FNTA, AFG3L2, GLT8D2, GON7, C19orf73, RASL12, PTCH2, WDR45, NDUFAF3, TNFAIP2, ESRRA, GNB4, SERPINH1, POMGNT1, ZBTB17, DYNLT1, PLEKHJ1, CALR, RBM8A, KRT18, TMEM125, PLEKHG3, RNASEH2C, ARF4, ZNF761, C11orf68, MOGAT3, YIPF2, NLRP2, DKK3, MSI1, LIG1, DNALI1, MRTFA, ARHGAP45, KDELR1, KLC3, C12orf57, LNX1, NAB2, SERPINE1, PLAT, ME3, PAM16, FSBP, KIF1C, F2RL2, CAPN2, AIRIM, PSMD12, NPIPB5, ADNP2, RHOJ, SLC16A11, ANKRD12, B4GALT7, PACS1, CLIP2, FBXL8, TMEM243, PSME1, POLR2I, NUMBL, LRRN4CL, HOXB2, PDCD2L, DNASE2, ZNF8, C6orf89, IRF1, EHD2, FZD2, APOL2, VPS26B, NGF, ENHO, RPS25, DHX8, C8orf58, ACOX3, TWF2, TWIST2, IL15RA, KIRREL2, SRR, RRP36, NAA60, PDP2, SPATA20, SAMD14, REEP4, ADGRA2, OTUD3, PLAU, ZNF571, CBARP, TMEM88, CA12, PLEKHA2, HOXB1, CCDC167, CAPNS1, PRAC1, HCFC2, PPM1G, UBA1, NR1H3, TOMM20, RING1, CLDN7, SERINC5, PTPRM, ABHD16A, EML2, PPP1R15A, HLA-DMA, TGS1, RNH1, R3HCC1, LRP1, CPLANE2, TESMIN, NUDT22, CCNB1IP1, NUDT17, RTL8C, RAD54B, MYLIP, ART5, CDC42BPG, TMEM223, RPL11, CD248, OSR1, TAMALIN, KREMEN2, GFY, DNAJC11, ISOC2, EXO5, TRPV2, COL18A1, AHNAK, SYNJ2, CXADR, ARL6IP4, NLGN2, MDK, HOXA4, ZFAND3, EIF3K, ZNF626, DCTPP1, GAL3ST1, CERS4, ZNF844, DUSP16, DAGLB, SDC4, IL17RC, NAGK, PGM2L1, UAP1, ENO2, PYGM, TBC1D20, THBS3, RAB11FIP1, NVL, STARD7, POU5F1, ZNF146, TCP11L2, ARPC2, ELL2, APOE, ERMP1, GSTO1, URGCP, TAF13, GUK1, MRPL4, SPATA13, GSTP1, THSD4, CEP85, TAGLN, MAST1, NFE2, BDNF, CAST, CTC1, TRNP1, ZNRF3, NEURL4, SPARC, SHKBP1, CHLSN, MTDH, PELP1, CEP41, CNBP, GTF3C1, HENMT1, YIPF3, APIP, PTMA, CEBPD, TRIM4, RAD54L2, TCOF1, SLC1A4, VAMP2, ZDHHC2, FAM20C, C1QBP, CIRBP, CDK17, MZT2B, CNN2, SFN, S100A10, SPINDOC, CRYM, ATAT1, ASRGL1, MPV17, HEBP1, DDTL, ZNF454, AEBP1, CDC42EP2, ADM5, TMEM160, PYM1, PDXP, SLC47A1, HDAC10, NME3, GDF3, B3GALT6, TBC1D23, ABL1, CUEDC1, ATP6V0E1, UBC, CSAD, KDELR3, NAGPA, LSM12, MBTPS1, CARD11, PLXNB2, CBX4, SLX4IP, CRKL, ZNF57, ANKRD28, PRR36, RECK, AP3M2, PLPPR2, P4HA2, CEP89, H3-3B, LTBP3, PKM, BCAM, URM1, MLN, CAVIN3, CLU, ZNHIT1, RAB39A, GPR162, PIM3, CENPB, SPRYD7, ZNF625, CDPF1, TRIR, FBLN1, IKBKG, ZNF614, RTN4RL2, PEX11B, NANOG, FADS2, NAXE, BRAT1, SPINT1, GMIP, RAB29, PITPNC1, MPDU1, ZNF414, C1S, LIX1L, AP2S1, TMEM256, TMEM43, SACS, NUB1, CAMSAP3, TOMM40, LRRC75A, KDELR2, NCAPD2, ADAMTS2, ID3, IKBKB, ZDHHC22, SMIM22, BAD, POLR1G, NPDC1, NACA, RPLP0, FAM162A, PCOLCE, FOXA3, ARHGEF2, APEH, SBK1, CALU, WDR74, PFDN5, SART3, TOM1L2, SYNGR3, CKMT1A, EIF4EBP2, NHERF2, CTDSP2, TMEM115, EPHB2, CATSPERZ, PCSK4, SPOP, BLTP2, SLC27A5, PPM1F, SIDT2, MFSD12, C1orf35, EIF3L, HLA-DQB1, PLXNA3, NR1D1, SNAP29, ARSI, PPARA, IGF2BP1, NBEAL2, GJC3, NT5E, PLK5, ZSCAN10, TMEM14A, ELL3, CLIP3, RAD51D, LGR4, GMPPA, CEP152, KMT5C, RUNDC3A, LGALS3BP, SNED1, MIDN, CTSB, RAI14, MLX, DIPK1B, LRRC17, EPHX3, APPBP2, MPC2, SLFN11, VPS28, USP11, CHAMP1, CCDC106, SKP1, CTSZ, GPAA1, CASC3, IGFBP6, CCDC74B, MYH14, NOTCH2, GNPNAT1, RFNG, ZNF581, NINJ1, ALDOA, SCN1B, COMTD1, MED8, FHL3, ARHGEF17, BCDIN3D, SLC5A6, TACSTD2, ABCF2, IFFO1, LGALS1, UPK1A, LOXL2, EPB41, PRAC2, ZNF791, ATP5IF1, BOLA2, SLC7A7, ADAMTS1, DCUN1D1, C16orf89, FLNB, ITPKC, CWF19L1, SZT2, COPE, ITGAE, SFR1, CPT1A, FTH1, UQCRHL, PBRM1, PHF20, SFRP1, SEMA4A, GLDC, PCDHGA12, FCHSD1, CPSF4, STAC3, CLN5, IFT43, HES4, EPN2, TRIM8, STK38, HOXA7, CCNT1, CD274, YAF2, NFIC, PRR12, CLIC1, IMP3, CDKN2D, CD151, ZNF205, TMA7, ZCCHC24, SLC29A1, RANBP2, MPZ, RPS26, GSTM3, COPZ2, TXN2, SOX10, ALDH9A1, IRF2BP1, RLN2, GATC, IRF2BP2, ZBTB8B, TMEM214, IRF9, MEAK7, PTP4A2, NDOR1, PIH1D1, NHEJ1, MCAM, MBOAT2, CLDN6, ZNF808, GNG2, CHFR, PGGHG, ACSF2, MATK, TPM2, PNMA1, TFR2, INTS5, UFC1, PTMS, ATP11A, GTF2IRD2B, APOBEC3F, LSM10, PEX39, TAGLN2, RCOR2, SNRPD2, CEP164, DDX55, RPS11, FAM76A, AURKB, VAMP5, FOSL2, CCDC137, TMEM185B, TOX2, RCN3, AKIP1, PXDN, TBX4, TUBB4A, ZNF84, ORAI2, AAGAB, ENTREP3, SMG5, PCSK1N, DUSP23, PPM1M, ARPIN, ZFP36, RPS16, ZNF451, CCDC15, VPS45, AAMP, RAI1, NME4, TNFRSF19, COL4A2, SNRPA, SLC35F2, WDR53, CSNK2A2, B3GAT3, S100A11, BCAT2, SERF2, NBPF1, ZNF703, USP7, UBE2D4, RFC2, UNC13D, PRR13, FNBP1L, LYPLA2, RADIL, SEZ6L2, NCAPD3, COL12A1, ZNF607, APOLD1, SPAG7, RGS10, GRB7, ZNF318, PIF1, CCDC107, PUS1, ALDOC, CRLF3, AXL, HSF1, SSR2, AKIRIN1, MRC2, MMP25, IFT46, TMED9, NSUN4, NEDD8, ATF7IP, THAP3, CSDC2, RBCK1, RXRA, TINF2, IDH2, CENPV, PDE6G, LTO1, MYEF2, RPL18, ZNF207, ELP5, TNFRSF1A, DDT, TOP1MT, ZNF443, ECH1, TMEM255B, TNC, MUS81, MBP, PTH1R, COL5A3, CREB3, DNAH5, PNRC2, TUBB6, MAPK8IP1, POLR2J3, SULT2B1, REEP6, LTAP1, FAM171A2, EGR3, TPI1, A4GALT, NACC1, UNC13A, NLE1, SLF2, FAM114A1, NR3C1, BTBD2, HOMER3, POLD4, UXT, H2BC26, ZSCAN18, SDF2, PPAN, C1RL, METTL16, NAP1L4, STX4, EMILIN1, LARGE2, SPEN, NCLN, OGA, TBP, VAMP8, TJP2, TMEM39B, ZBTB5, CKAP4, AMOTL2, ARRDC3, MAML2, KRTCAP2, KDM2B, PPP6R2, SSC4D, ATL3, PTGR2, NDUFV1, NDUFA2, ABCC4, RILPL1, ZNF329, CYB561A3, CNPY4, RPLP2, EGR1, NOL3, KPTN, PLA2G12A, SLC61A1, CD4, ELFN2, RAET1G, CPEB1, TBC1D22B, CDCA4, EML1, VMA22, TEAD1, COPS6, SRA1, GOLIM4, PEDS1, TCEA3, FKBP1A, TBC1D9B, ACHE, UGDH, CDK15, RCOR1, ZRSR2, ZHX3, TESK2, ARCN1, ZNF114, S100A3, SNX15, SLC37A4, PEMT, TAPBP, HSPB1, HP1BP3, ENTPD4, BAX, KMT2B, DPP7, ITGA7, PLEC, IPO7, TSACC, ANAPC1, ETV2, SEMA6B, NDUFB10, PPTC7, PRXL2C, RNPS1, DOC2A, CSGALNACT2, ZNF358, TMEM218, LRRC59, HERPUD1, YY1, PSMC3, ERGIC1, ERCC1, SLC11A1, RPS28, MXRA8, VPS16, PACSIN1, LGALS3, BTN3A1, WDHD1, ZNF776, SMIM10, ZBTB4, MAFF, SYNGR1, MVP, TNS2, GID8, POLR2L, MAP4K5, PGLS, ELF3, COX5A, SHC1, DAZAP2, METRN, PGAM1, HEXA, CUEDC2, BTN3A3, CFL1, OVOL2, LIG3, DUSP18, SPIB, GBA1, PAFAH1B1, ASGR1, COX6A1, AGAP3, SKIL, CASS4, ZNF418, TMEM65, GLRX, BIN1, MYL12A, ZNF7, ARHGDIA, SMG1, CGN, BICC1, TSEN15, NAPA, AGGF1, MAFG, PLOD3, TIAM1, WDR83OS, PNPLA6, ZNF506, SLC2A8, ADAM9, TCEA1, TRIP11, SLC43A3, MIF, DDR2, CENATAC, IFI27L2, CCDC82, TM2D2, PER1, SCRT1, CFAP263, PRRC2A, ARHGEF10, MMAB, CD44, ANKEF1, RFLNA, HES1, RIC8A, STX12, EIF4A2, KLHL21, TRIM73, FKBP10, PAK2, GRIN2D, HM13, PRPSAP1, GBF1, DDAH2, NAV1, UBA52, FAM117A, LTBR, CLDN11, GPSM1, RNF112, ATP6V0A1, LMF2, PHLDA1, PDCD6, RTBDN, VIM, EGFR, WDR5, RBBP4, NRBP2, MTARC1, TIPARP, PIDD1, TMCO4, GINS1, TCHH, WASF2, SLC52A1, DPM2, FAM43A, ACVR2B, THRA, MT1X, ARFIP2, GLMP, BLOC1S1, HOXB3, SFXN3, CTBP1, DMWD, MAPRE3, MED9, RHOQ, IL11RA, MED16, NDUFAF8, SLC25A39, NFE2L2, ANGEL1, MYO1G, SARS2, OXSR1, SCRIB, COMMD9, SRGAP2B, CNP, SLC2A4RG, KLHDC9, MUTYH, MAP3K21, GCDH, ARSD, RAB12, GADD45B, PMM1, C19orf81, DBNL, NUPR1, APOL3, EXOSC5, BDKRB1, KXD1, GTF3C2, FKBP4, ZDHHC5, MKRN1, BDH1, FAAP20, TTYH3, FLNA, PLEKHO1, EMC6, ABCA2, FGF5, PTGER2, ZSCAN26, GRPEL2, RAP1A, TMEM25, JADE1, EIF1, SWI5, INO80E, NDST1, CCNG2, KCTD12, MRPL42, SLX9, PLCD4, PRRC2B, RPL12, SH3GL1, NBPF10, AP1S2, XYLT2, PDK3, PDGFRB, BOK, PEAK1, HNRNPM, FAM169A, TBC1D14, KIAA0513, FOXH1, ICAM1, APOC1, CEP63, F11R, ACACA, ZNF263, WDR97, LIF, MLST8, SDSL, SP140L, CAPN1, MYH9, USP10, DHDH, ITGA5, SC5D, PTGDS, FIS1, UPF3A, RPS17, FAM222B, SSH1, NRSN2, SYNGR2, NDUFS8, UCHL1, MPHOSPH9, ANPEP, KDM6B, COPS7A, NR1D2, ATG7, MSH6, MAP3K5, ZNF101, SAR1B, SELENOW, EFNA2, REV3L, BUD23, AGBL5, PRRT2, TMPO, PI4KB, PLA2G10, COL1A2, PITHD1, GRK5, SLC22A31, ANKRD36C, TMEM35B, CORO2A, CXXC5, CLTRN, CKS1B, BCL3, INSIG1, GPX4, ZNF33A, SYS1, SOX12, SEC22B, SLC16A8, RRAD, TOMM40L, UQCRH, RAD9A, POLR2H, TSG101, ELK3, IL34, SH3PXD2A, TPM4, CDK6, FRAT2, NTAN1, KCTD2, DPY19L2, TBX2, TRIM47, IER5L, TNFRSF8, SLC52A3, PCNX2, SRP14, SF3B3, PARN, SLC39A3, FIBP, NUDT21, SLC29A2, SNPH, TMEM59, ST6GALNAC6, GTPBP1, GBA2, BACH1, UNG, SCN4A, MVB12A, TSC22D4, TICRR, LARP1B, KATNBL1, WBP1, CYB5R3, GPR137B, NFE2L1, EXOSC6, CYGB, PIEZO1, INPPL1, SORL1, EFHD2, EMP1, AK4, PMF1, ANKHD1, COMMD3, KCNAB3, BLVRB, DLL3, NENF, ZBTB1, ARID3B, CELSR3, ORAI3, DHRS1, RBMS2, TRAPPC5, CKMT1B, NLRP1, STING1, PALD1, TRIM56, ROM1, SNX1, IGSF9B, PLA2G6, ACAP3, MRPS12, CLCF1, PROC, FRZB, POMC, TRPM4, DHRS3, PPDPF, ZNF335, FOXJ1, ENTR1, ZNF569, NPLOC4, CRIPT, TANC2, MPP2, AGPAT3, NEMP1, SLFN5, MMP2, GIPR, VKORC1, B3GNT9, KIAA1614, SMIM29, EAF1, SP100, TM4SF1, KMT5B, SYTL1, MIDEAS, HTT, PSME2, SCAMP1, ITLN2, N4BP3, PMP22, SETDB1, ACTB, CNKSR1, C17orf107, CMTM4, CARD10, ECM1, FLT3LG, VEGFB, HPCAL1, C12orf56, PLEKHN1, TBX1, NCAPG2, SLC8A1, RIT1, CRY2, HGSNAT, INSR, PYROXD2, BTBD6, PARP3, CFL2, TMEM238, PYGO1, CS, SCYL1, CSPG4, MPV17L2, EEF1G, PNMA8A, FAAP100, OGFOD3, ZNF398, NAA38, PCBP4, ZNF814, POLR2A, BSPRY, GARIN5A, RPS14, OAF, NOP53, ZNF195, MCMBP, ENTPD5, AMT, MRPL37, RNF167, PRPSAP2, SKAP2, TGFB1, RAB25, ATP1B2, ATP5F1A, SENP3, AK1, CAV1, ADAD2, MRPL11, CHD3, NR2F1, MMP14, MYO1C, EPAS1, RPL13A, SMARCA4, PRKACA, NCBP2, XXYLT1, ZNF682, MBNL2, NPEPL1, TUBA1A, RFWD3, STMN3, RPL4, RARG, CDC42EP1, COTL1, EPS8L1, SALL4, ADRA1D, APOBEC3C, ZBTB3, CHCHD4, MIPEP, NECAP2, CANT1, ARHGAP33, SEC13, CDK4, RNASEK, TRAM2, TADA3, PHLDA2, SLC25A38, CEND1, RBM25, ANXA5, PLPPR3, SPON2, VENTX, TMX2, PDLIM7, GPBP1L1, TEAD4, ZNF316, PRDX3, CCKBR, MYOF, AP5Z1, OVOL1, SMAD3, CIB1, TFAM, FKBP8, CHID1, GREB1, PTPN2, RBM12, KDM7A, TRIM71, ZNF410, LRP10, TEAD3, INPP5F, ZNF253, OS9, ERBB2, ZNRF1, TSR1, LRRC4B, TUBB2B, RAB34, THBS1, SPOCD1, ACP2, HOXA5, SMARCD3, NUDT4, PAQR7, FBXO22, NUDT8, CCNP, ZNF415, CHST8, KLHL11, TP53I13, S100A16, MAP1LC3A, XTBD1, STUB1, SAT2, PIPOX, SF3A1, CCDC85B, ZNF93, AARS2, SOCS3, MICALL2, TTLL4, CNPPD1, SLC26A2, LOXL4, MDC1, RAB5C, ZNF34, HDLBP, SNF8, TRIAP1, SQSTM1, PPP1R35, SNX14, SLC25A11, NR2F2, FABP6, MSTO1, TOB1, TONSL, TTF2, UBE2V1, SNX17, NASP, IGSF9, METTL26, PIP5KL1, PAK6, TIMM10, SLC35F5, ATP6V0D1, CDT1, COL6A2, CDK2AP1, DSTN, SSBP4, CAPZB, TCF25, MGAT4B, TOR4A, ZMYM2, SLC16A7, P2RX1, CUL5, CAMK2N1, DLL1, CBLC, LAMTOR4, USP3, TJP3, GSTM4, AMPD2, TLN1, NCKAP5L, TPP1, PRDX1, PRKAG2, IL6ST, UBE3B, ATXN7L3, PSMD9, SOX15, ZNF580, SLC2A4, CARS1, SLC39A7, BIN3, RRAS, XPO4, EEIG1, SLC75A1, ZNF562, ATAD3B, NR4A2, SPTBN4, FAM111A, TIMM17B, VAC14, PDLIM2, AJUBA, IRF2, ACO1, TRIM46, AKT1, PTGES3, FKRP, EXOSC4, COPS4, IDUA, TRADD, HNRNPC, HSP90AB1, TOMM6, NDUFS2, ENDOV, SIN3A, ANGPTL2, CAMK1, COQ9, PPOX, HSD11B2, CPED1, EID1, RASGEF1A, TULP3, ATP6V1C2, RYK, AUH, AP1M1, ITPRIPL2, CCDC28A, NT5C3B, C1QTNF1, L2HGDH, NICOL1, GPR108, ATP23, PODNL1, ASXL1, PGS1, GPS2, GALK1, MMP19, HFE, TMEM191C, ZDHHC4, SSBP2, CNOT3, NRF1, DEF8, RER1, TSPAN4, FAM89B, CSRP1, ADGRE5, PRDM8, CAMTA1, SLC10A3, BBS9, PHPT1, RGS14, ELOVL1, BCL7C, FUT2, CRACR2B, ZNF655, MMP15, RAB1A, TIMM13, KEAP1, PTGES2, MAD2L2, RNF24, PKP3, PYY, ZFP82, IFITM3, MTFP1, LARP4B, RHOB, MRPS23, ASH2L, SDF4, MYCL, LRIG2, PARP16, RPL41, ATP8B2, DKKL1, EP300, TIMELESS, SLC37A3, BEND6, AP1G2, ILK, SERPINF1, ARHGEF40, SUN1, ITPRIP, RIN1, F2R, GPC1, KIDINS220, FAM241B, HOXB6, APOM, PML, CCNE1, RNFT1, GMEB1, CALHM5, RPL13, GNAI2, RPL23, WDR18, LAMB2, ABCC1, PASK, ZNF503, MAP3K7CL, PRPF38B, LCNL1, SHARPIN, ITGA3, C1R, ACTMAP, RPL9, JRKL, CLDN19, USP47, YJU2B, GMPR, FBXL16, ZNF606, ATAD3C, PELI3, IMPA2, DBP, SORBS3, HIP1R, ABHD18, RTL8B, CAVIN1, MRPL45, CD2BP2, TMED2, H2AZ2, TNFSF12, CCT2, SECTM1, RENBP, MAP1A, ABCA7, NAALADL1, SLC39A13, VRK3, CYP2S1, ZBTB39, COMMD5, CFAP96, UBE2S, PIM2, PARD6B, GLS2, GIGYF1, APH1B, USP36, ARFGEF3, MRGPRF, KLF10, PDGFRL, PDK2, PLEKHG6, CDK2, GSTO2, DHRS4L2, MAPKAPK5, SLC33A2, METTL21A, STX10, FOXF1, DYRK3, XPO5, ACOX1, LAMTOR2, ITGB2, ECI2, UBE2B, GGA3, SEC14L2, TRAPPC1, CTPS2, SPA17, VEZF1, RPL26, PRKAG1, EXT2, HOXB5, VASN, CAD, S1PR2, HLCS, GAS6, OST4, TCEA2, TXNDC16, FAM161B, ZNF469, SEH1L, TP53I11, SP110, PSMB4, EFHC1, NIPSNAP3A, HIC1, EIF4G1, SHB, TP53I3, RND2, POLR3GL, STK40, PLEKHG2, RFXANK, SHMT1, INPP5D, G6PD, SNAP25, IER5, HRC, PCYT1B, ROBO3, NBPF9, CYBRD1, VMP1, TIMM50, PIWIL2, TXNL4A, CALM2, ZNF878, SEC61A1, RIPK1, SAMD4A, GAMT, TNFRSF12A, KLHL22, RPP25, GRHPR, LCK, SUGP2, ZNF136, TTC3, SZRD1, KRTCAP3, BSCL2, TMCO1, LSM4, ECE1, CDK5RAP3, CNNM4, LOXL1, SLC16A3, ZBTB44, LYPLA1, CTDNEP1, FBXO45, VAPA, P3H4, CHPF2, ZNF793, NFIX, NOPCHAP1, JUND, SLC45A1, IQCE, ZNF551, SLC38A10, NAPB, CSNK2B, ARHGEF12, SEMA4D, CORO1A, APCDD1L, RHOC, RAB14, SMNDC1, CYC1, UBE2Z, VDAC2, SLC25A16, CRAT, BORCS8, IFT27, EXOC3, SAR1A, VGLL3, PAIP2B, HSPB7, C1QL1, RARA, ZNF394, APOBEC3D, GNL2, LIN37, COL26A1, RAB11B, RRBP1, IFRD2, PEBP1, SH3BGRL3, CLDN15, BCL2L10, MAF1, SPEG, SCARA3, ADGRL1, TAPBPL, EFTUD2, USP16, CDC37, ZNF778, ATRAID, TNFRSF10D, CACTIN, BICDL2, ALDH1L2, CELF5, RAB3A, S100A4, FUT1, IFT25, PLSCR3, TRAPPC6A, SS18L1, MT1G, CIDEB, TIGD6, KDF1, HLA-C, LCTL, GNB3, CCDC9, ARHGEF5, LMNA, HMGXB3, ISYNA1, HCFC1R1, CHD8, PPP1R18, CLN8, ROCK2, RPS6KA4, FASTK, PINK1, MAPK12, ZNF44, MTCH1, IKBIP, IL1R1, ARHGEF18, AMD1, CCND1, GNL3, AZIN1, BLOC1S6, RTF2, TMEM127, GTF2H5, SV2A, JDP2, MLF2, NUMA1, CDC25B, PCYT2, PGP, SHD, CIZ1, GCK, DRAP1, IGDCC3, C22orf15, POFUT4, PIP5K1C, EPHB4, ESRP2, PPFIA3, CYBC1, ISG15, PTPN9, ZNF69, ZNF32, TNRC18, RNF43, OSBPL5, MPV17L, CELF1, PNPLA2, STOML2, SLC39A4, NFATC2IP, RAB8B, ZMIZ1, CYP27B1, APOBEC3H, FRAT1, SYDE1, BFAR, HOXB8, TMEM44, SLC35E4, SPSB2, UEVLD, CYP2B6, ALPL, TCIRG1, PRRG2, SCNN1A, POLE, CBX6, HSPA12A, GRID2IP, GJC2, EPCAM, ACTN1, BBS5, NCS1, WNK4, CARD19, TBKBP1, MYSM1, TXLNA, ZNF587B, DRAXIN, ZNF613, NOXO1, C19orf84, COL16A1, DHX16, SMAP2, SYAP1, TMEM119, GSTM5, ANXA2, YIF1A, MRPL43, RPS6KA1, PPP2R1A, S100A13, C1orf54, STAT6, ATG9B, CD68, ATOX1, TACC1, GREM1, PILRB, CHN1, YBX2, LRRC27, PPIB, WIPF2, LPAR2, EFNB3, ARHGEF28, REEP2, RAB26, FBXO17, MSH2, MNMIP1, TRIM3, PEPD, SYT11, RELA, CACNA2D2, TAF12, SLC52A2, FLAD1, TSTD1, TST, NSD1, TMEM219, B3GNT4, FBRS, ZNF563, RNF19B, SDHAF1, ARHGAP23, NOL11, NTSR1, FADD, ITGB1BP1, CD24, SERP2, TLE2, CDC42SE1, HOXA6, RPL8, EPPK1, EVA1B, MIMS2, ZNF649, TMBIM6, STX5, USB1, ABHD12B, STOML1, JOSD1, GID4, CRYBG2, STAMBPL1, POP7, ACCS, MFAP4, EIF2D, FOS, ARIH1, SORT1, PAWR, CLPX, MAPK3, HARS1, SH2D6, BAG3, SOCS4, CD19, ETV4, MTMR6, SOCS5, SERINC2, CTSK, ACADVL, PFDN6, TMUB1, COQ6, CDK18, RGMA, CNIH4, BTN3A2, DRG1, RNPEP, TMBIM1, CUTA, ERBB3, LMAN2, IFT20, NAGLU, TRAF4, ENSA, NOVA2, CCDC8, UFSP1, STIP1, TMSB10, RDH5, HNRNPA1, MT1H, TENT5B, ZNF135, ULK4, PIP5K1A, LAD1, MCM5, ST6GALNAC1, UBB, JUNB, ARHGEF35, SELENBP1, SLC25A37, USP30, THOC6, SPTSSA, RGS20, SUMF2, EMC4, CPTP, SRGAP1, DHRS13, MUC3A, RPA1, RNF44, FOXF2, DCAF6, DENND6B, UPF1, G3BP1, ADAM19, ORAI1, ACOT2, TDRKH, MERTK, FOSB, RAB3D, DYNLL1, TMEM225B, DDX6, ARFRP1, MYMX, RXRB, SCAMP3, HES6, BOP1, ABHD14A, CERCAM, TRIOBP, ARHGEF15, CCT8, FAIM2, GCH1, RAC1, BLVRA, DIP2C, BEND3, FOXL1, SMARCB1, TFAP2C, CNNM3, ENG, TMUB2, CCNI, FOXC2, CHRNE, JUN, SLC25A44, ZNHIT2, ZBTB38, MBNL1, SERPINB9, RASSF1, MR1, LY6E, ING4, HSPB6, ZMYND11, HIC2, SNX6, TCP11L1, UBXN6, HOXB7, KRT8, SPINT2, KHDC4, PHLDB1, NRM, THOP1, DUSP1, SIAH2, TTYH1, COPG1, PDCD5, FAP, ATAD5, SNU13, ACTG1, ARF1, MRPL38, EFEMP2, FBXO46, COX7A1, NXPE3, AP5S1, NT5DC2, GIPC1, CRIP2, HSPA9, TNNI3, GNAI3, PELI1, SERTAD2, FNDC10, DMPK, UBE2J2, FAM228B, INAFM1, PRR7, FZD5, PTCD1, GNG12, TSPAN18, LRRC46, COL4A1, SURF6, BROX, AHNAK2, CAT, CDH11, ACVRL1, CD276, HRH1, SIPA1, COG4, PPP1R9B, RAB24, CCDC102A, IFT22, KISS1R, FNDC3B, SLC27A1, SLC67A1, TTC38, DIDO1, SAMD11, ADM, NRROS, COL6A1, SNX33, NFYB, PTPN1, LRRC49, DYNLRB1, HLA-B, PTPN6, DCAF4, CHMP6, ANTXR2, FAAH, DCPH1, IKBKE, NR4A1, DGCR6L, P4HTM, TRAPPC3, UBE2L6, JAG1, C19orf53, HR, CYFIP2, ST6GALNAC4, PFAS, CD7, TMEM52, GATAD2A, EMP3, MARVELD1, SYT5, PCDH1, TMEM141, SCAMP5, ZNF629, TMEM102, TMEM263, MAML3, RPL35A, ZNF500, WNK2, GRPEL1, ACTR1A, FOXP4, B4GALT1, DNAJC22, MAP2K2, SLC22A4, PHF7, TNFRSF18, GATM, KAZALD1, CARD8, SMPD1, GTPBP3, SBNO2, C10orf95, SARM1, PRSS23, BICDL1, SNRNP200, TMEM80, CA11, CTNND1, SET, IFITM2, RAP1GAP, CTSA, TGFBR2, CSRNP1, ZNF587, BUB1B, MACF1, CALHM2, CASP7, CSNK2A1, NQO2, ECHS1, DIRAS1, SLC35D2, PPM1N, EYA4, INTS1, SOCS7, PPARGC1B, INF2, IL1R2, GTF2IRD2, IST1, BYSL, RPS3, PDLIM4, UROD, RHOBTB3, ZNF638, CHST13, PRMT1, ZNF362, NDUFA13, AGRN, TTC28, DNAJA3, IER2, PLEKHM2, POLR3H, AKAP12, RHOBTB2, SPACA9, UTF1, LMOD1, NPIPB11, RBM17, RCC1, RASD1, ALDH16A1, PWWP2A, TMEM54, RAC3, REC8, PHF5A, POFUT2, YPEL5, TNNT1, LEFTY1, HPS6, CAV2, MXRA7, CCDC51, MTPAP, ZNF154, SNRPC, LRP11, DNAL4, GNL1, COMT, SQOR, MYG1, LAGE3, NGDN, CELSR2, FAM131C, DCTN2, CD63, ZNF688, TMEM175, ST13, VPS26C, MAP1S, AACS, C1QTNF12, SNAPIN, EIF3C, GAPDH, TBXA2R, NEFH, PHB2, LZTS2, GSDMD, SHISA4, ABCA3, SUN2, RNPEPL1, FYTTD1, ST6GAL1, CROCC, C6orf47, NFIL3, PHRF1, NBL1, PMPCB, EIF3B, GABARAP, ZNF121, RAB11FIP5, ASIC1, TGFB1I1, PPP1R7, RIMS3, HAPLN4, PRKCZ, SH2B2, PHC2, GRIK5, AGO3, APOL6, CEBPB, RBPMS2, SEC31A, QTGAL, BEST1, ALDH3B1, PEX5, JAK1, GOLPH3L, SOX9, GALNS, KCTD11, FGF11, KANK2, RINL, F12, ABHD14B, AKR7A2, PAFAH1B3, APOBEC3B, MRPL10, CORO7, ZNF442, NEURL1, TMC6, ZNF589, CTF1, MGST3, P4HB, UBE2O, HYOU1, CCNL1, SYNE4, ZNF665, KCNQ2, BCL9L, C1QTNF2, BAIAP2L1, RAPGEF1, HS1BP3, TOR1A, PKN3, CHKA, GSDMB, ZNF850, ZNF517, HYAL2, B4GALNT4, CSTPP1, IER3, RASA3, NFKBIE, EVL, INAVA, LIMK1, TMEM203, COL1A1, RETREG2, BBC3, ADAMTSL4, MLPH, ZNF446, VPS9D1, CLPP, TIMP2, ATP6V1G2, MT2A, FZR1, ATN1, BCL2L12, SLC16A1, PTBP1, CNRIP1, NANOS3, PRSS8, MCFD2, PABPC1, GLB1L, BAK1, LIMA1, CALCOCO2, FTL, PHF23, ACTL6B, SIRT2, CRYAB, RECQL5, IAH1, SMOX, FLOT1, RNF168, NUP93, FADS1, DDX19A, EIF4B, HNRNPL, SPG21, COL6A3, RNF141, DOK1, DNAJA2, EEF1AKMT1, MICAL2, FBLN5, ZFP36L1, PIGT, APPL2, HRCT1, SNX5, KARS1, UBQLN1, STXBP2, BMP1, CEP72, CNTNAP1, CORO1C, APOBEC3G, DENR, MAP7D1, SDC3, GON4L, ITGAM, PALM3, ABCA5, TBX6, CDC6, LARP4, DCTN3, CSF1, FCGRT, FAS, NID2, HMOX1, ZNF14, DNAJC4, DRG2, SERTAD1, EFS, NFKBIZ, ATF5, MIIP, HLX, TPM1, RNF216, HOXA3, KIFC3, PDE4A, HOXB4, ZNF585A, S100A6, RAB11FIP3, DAP3, CHTF18, TMEM145, SMG6, MAP7, ZNF584, SLC9A5, CDC42EP4, SACK1H, TEX261, UBE2M, COA1, HACL1, FOXD1, ORMDL2, CATSPERQ, SCCPDH, SCT, MDFIC, TMED10
Column: media-4.xlsx-S1_genes-gene

Genes (1442): EFNB3, IGSF21, TPD52L2, GSTO2, FOXB1, ITGA2B, CD48, KLHL22, CCSAP, TMEM238, B3GALT6, FOXF1, ERC2, SCN4A, FLYWCH2, ALPG, LEPROT, ARRB2, SH3GL1, CAV1, GCM1, ANKZF1, NUSAP1, NOVA2, PCDH1, DHTKD1, ECE1, EDF1, TLX1, IFT43, KLHL14, TAGLN2, LRRC37A2, MDFI, LRP10, FKRP, TMED3, RGS10, FAM204A, MUS81, TRHDE, BEND3, UTP11, SERINC5, CSGALNACT2, SLC35B2, FBXO2, GATA5, GINS1, TICAM2, TGIF2, PYGM, TESMIN, ZFP36L1, MRPS11, NUDT10, GPAT4, CORO2B, PHLPP1, AKT1S1, LYPLA1, FZD5, SRCIN1, PAX6, SELENOV, NODAL, CLDN3, NCCRP1, CD46, ZNF76, TSPO, NRIP1, PIH1D1, PTGIS, AURKB, NUP62CL, PRMT8, MAML2, RBM47, LHX1, TKT, ITPR3, MUC4, ATF7IP, SPAG5, ZNF219, ADRA2C, L1TD1, LPCAT1, FGF4, TCF15, ELFN1, MYO1D, LGALS3BP, MTFR1L, INA, TAP2, MYOZ1, RGS3, SOX3, C10orf95, SCARB2, SLC35F1, DPYSL4, RBM33, CIB2, ARHGAP33, GSTZ1, RPL37A, BBS4, SLC25A24, TPM1, BCL6B, ST8SIA2, IGSF1, POU3F1, FADD, BMI1, ZNF34, ARFGAP3, TMEM14C, RPL11, CDH1, CCBE1, GINS4, ZDHHC20, SAP18, COMT, WIPF3, ZNF391, TSSC4, ESCO1, ZNF329, ABTB3, PHLPP2, LIN37, RIMKLB, SFXN3, COL5A1, MPP2, AIP, SYNE4, PSMB8, UFC1, PIK3R5, CADM1, PLPPR3, LSR, SCRN1, CCM2L, H3C1, MAP3K5, MYO1C, HIPK2, RPP25, HMX2, HEY2, TUBB2A, FAM174B, IDH1, CCNT2, PGM2, NELFA, STAT6, MUL1, JRKL, JADE1, KHDC1L, PLD2, WDR83OS, GCDH, OLIG3, SAMD1, RNF44, ACTN3, LCP1, SPMIP5, TMF1, CAVIN3, ETV4, RTF1, EDA, SHISA4, GNA14, CRABP1, STX8, EPB41, IGSF9B, PYDC1, SHMT1, MAP2K2, ADD2, EIF4E3, CA11, TMEM115, USP7, HRC, DHDH, ZNF607, TBX6, COL26A1, BAIAP3, DNAJC30, HLA-DRB1, SLCO5A1, GSE1, RAB7B, DLL3, TMED9, ZNF732, IGSF9, PIF1, ABCA7, CGNL1, ETAA1, PRKAR1A, MYBL2, RBPMS2, SLC25A23, CCL26, KRT10, C5orf24, IST1, RNASEH2C, TM4SF1, PLOD3, ZNF322, PPARD, SLC35H1, SNAPC3, EIPR1, TMEM35B, DPM2, GID8, ZNF141, HLA-DPB1, RIMS3, ACVR2B, SMARCD3, DR1, PCDH11X, BORCS8, PPFIA3, EHD1, NRARP, TNNI3, ZNF677, ZDHHC24, SOX8, NUP210, TM2D3, ZNF800, IGDCC3, ZFYVE9, HIVEP1, BAALC, VASH2, SULT4A1, SCRIB, YIPF3, YLPM1, POLR3GL, LIN28A, HCN2, ZNF429, POMC, COPG1, RING1, LIPH, KRCC1, KIF5C, SSC4D, LEFTY1, LRRC2, RPL39L, HK2, OVOL1, PRPS1, XPA, PCSK6, ERI3, ZIC2, SHC2, FAM149A, EID2B, ARHGAP19, HSP90AB1, CPZ, TMEM256, CALHM2, USP10, ARG2, CCNA2, BAG4, ARPP19, AUNIP, C19orf84, WSCD1, PALD1, VAMP5, HHLA1, HAP1, ST6GAL1, PDE9A, HRH1, RHPN2, KIF26A, MED31, PSPC1, MCF2L, RNASEK, UGP2, VIPR2, NRXN2, IFI16, SLCO4C1, XKR6, P3H2, RIN3, DPH6, HAUS4, PRKACA, GABBR1, MLN, LSM12, FHIP1A, TSPAN17, CBS, NDUFA3, EPS8L1, CLDN6, CRIP3, PPP1R11, POLR1D, KHDC3L, ZNF688, LRRC61, ZEB2, SIX6, GRPR, MTCH1, SERF2, BDNF, PLPP2, ASPHD1, HDHD5, PARS2, MSX1, BAIAP2L1, MYMX, PFDN6, MAPKBP1, PPM1N, SHISA9, ANAPC13, SLC52A3, PHF21B, KTN1, CACNG8, WNT3, TNK2, PIGT, CAMSAP1, ZNF195, UBXN6, KIF1A, TTPAL, TCEAL5, NALF2, ZNF579, VRTN, MMP9, EPB41L4B, SS18L2, RASGEF1A, PSMD9, PTCHD1, QTRT1, BCAN, CHST4, AK4, RASGRP2, C1orf35, CFAP119, WDR43, GARIN5A, DRAXIN, ESD, LIG1, VAPA, LINGO1, FRAT2, SULT2B1, IZUMO2, RFLNA, CBX3, NFKB1, R3HCC1L, STPG1, DPPA5, AIFM2, HES6, ATP6V0E1, CRAT, SHROOM3, KIAA1671, PRSS16, CDK18, ZNF493, RUNDC3A, SLC35F6, SERPINB6, LRFN1, FGF1, GSTO1, BKGD, PRKCG, GPR176, CFAP92, ZNF488, DNAJC5, MYO5A, CTSV, ABHD5, BEX1, MBD3, NKX1-2, MATK, DNM2, RNF139, USP43, NLRP7, NTRK3, ARK2C, DCAF17, RGS19, RPL38, IMPA2, DSC2, SEMA5A, NUDT21, SUCO, ARHGEF28, MTMR7, PLEKHG3, SMARCC2, BNIP3, KCNK5, ALDOC, IRX4, RPS11, HMGCS1, PPP1R1B, DEPP1, NECAP2, ITPR2, CPVL, SLC33A2, CCDC71L, ZNF468, MUC3A, PIM2, PICALM, PDZD8, RMND5B, CSNK2A1, OBSL1, MIF4GD, LGMN, ATXN7L1, B3GALT2, NR2C1, TBXAS1, EFHD1, TRIR, CD200, TMEM52, NUCB2, MAP3K1, OOEP, AXIN2, GRK3, FKBP14, TRPM4, RNF138, ANAPC1, RCOR2, SYCP2L, FBN3, ZNF525, SMAD3, DNAJB6, MCTS1, PCSK9, NSL1, EGFL7, SLC25A46, GCNT2, CBLC, CLTRN, ZIC1, HTR1D, VIPR1, DUSP1, BNIP3L, TRIM71, PPP1R35, JSRP1, SPON1, SEMA4D, PLSCR3, MAT2A, ZGRF1, FDX2, JPH3, RBFOX3, CRMP1, ZBTB7A, DIDO1, TRABD2B, KNOP1, UCKL1, RTN4R, PIAS2, CD40, PNISR, EFR3B, YIF1A, MLXIPL, HOXB3, SEC13, ALDH6A1, EPC2, CD36, INO80E, LSM1, PRRC2B, TULP4, GET4, ZNF524, CARD19, SIX3, SLC9A7, NFIC, FZR1, HOOK2, VPS28, PALB2, PRR12, DTX2, CDIPT, MGAT3, ARL17A, UBA1, PROM1, LRRN2, PPP1R16B, PLEKHM2, HCN4, GDAP1L1, TNFRSF19, PPP1R26, APLP1, FOXD1, TJP3, IQGAP2, CELF4, ATP6V0C, TICAM1, LARP6, PTPRG, SBK1, PINLYP, SEZ6L2, TRIML2, NUPR1, ZFHX2, ECEL1, SIX1, LRRC26, DOC2A, SACK1F, TMEM254, CIMAP1D, ARFGEF2, CNKSR1, FOXF2, PMF1, SOCS7, KATNA1, SLC37A1, NAPB, GSDMD, TCEA1, SEC61B, ITGA5, FUT2, ST6GALNAC6, ABHD17A, UCP2, BRD3OS, SH3BGRL3, TMEM150A, SNAI3, RNF220, SUPT16H, TGFB1I1, ZNF845, FGL1, SYNJ2, APH1B, CEP85, PRR36, ELOVL5, SEMA5B, KDELR2, CELSR2, HIC2, RPS15, SLC38A2, RAB36, FGF11, STAG3, CSNK2A2, EMP3, COL12A1, DHCR24, WDR13, B3GNT5, INPP5F, RCAN3, H1-1, N4BP3, NQO2, C19orf73, PCCA, DPEP3, RPL31, ARF1, COMMD4, VAMP8, NHERF2, SMIM24, PDGFA, KCTD18, DBP, CDHR3, RTP1, NKAPD1, ZBTB22, ILKAP, DHRS13, ZNF43, USP54, ZFR2, RLN2, TONSL, SMYD2, SLC25A4, VANGL2, PAK3, SMIM19, SORBS2, COMMD7, CLEC2L, RFX8, FIBP, DAZAP2, RNF212B, JUNB, TBX1, CABP1, NUMBL, HPCAL1, WWTR1, KDM2B, DMWD, SLC2A4, IGF1R, ERGIC3, FXYD1, DDX3X, PLEKHA7, ELMOD3, CACNA1H, ONECUT1, RNF125, ALDOA, ICAM3, TSC22D4, SCAND3, ATF5, CLDN9, CTPS2, KHK, TIMM17B, ETS2, HMX1, JOSD2, BRME1, FNDC10, SDF4, RCC2, UNC13A, SHANK2, NAV1, GGA2, FXYD7, SYT13, ATCAY, WIPI1, LIMA1, UQCR11, H4C9, ZNHIT3, PTAR1, USP2, KAT7, COA4, TMUB2, TSTD1, SCMH1, RPL19, STXBP2, CERS4, CRYGD, EHMT1, COLGALT1, COTL1, GIPC1, NEDD4L, NTPCR, LMNB1, TMEM266, PLEKHH1, LNPK, ZSCAN10, HOXB7, SCAMP5, CEP72, CD24, GINM1, SLC35B1, SC5D, TGM2, TERT, PPIG, ALOX5, EXT1, POLR3A, ATP5F1E, PMS1, MADCAM1, ZNF703, NEIL1, KLK8, NOA1, ACTA1, ZBTB10, UBE2G1, CANT1, PTPN2, ITLN2, ALPK1, KSR2, RYR3, PSME1, MAFA, CACNG7, MOGAT3, GUK1, FZD2, CPT1A, FZD6, TFF3, SALL2, DAZAP1, PPM1H, CDC37, FGF19, CLIC1, TACC1, SNX5, HOXA3, DOK5, TEDC2, TMEM150C, ZNF92, KLC3, G3BP1, SLC39A8, NBPF3, FGD4, MEAK7, MDM4, EMC3, GRIP1, ZNF398, TICRR, TMEM127, SIN3A, AK1, GRHL2, HOXA7, PLXNB2, NLRP2, HNRNPC, MED9, SOX13, HLA-B, FAM89B, PSMB9, GXYLT2, GALNT3, ZNF718, OVOL2, ACAA2, CRIPTO, RAP1GAP2, GTF3C4, DMKN, CCDC117, ZNF581, NKAIN4, IMPDH1, THNSL2, PPP1R18, NDFIP1, RET, PARP4, ART5, GALNT8, SPTBN2, VPS26B, PLEKHA8, SPIB, LLGL1, MAPK12, GNG12, GPRC5C, HOXA4, MARS2, CCDC85B, CSNK2B, NINJ1, USP47, ADCY5, SOX15, ALPL, PAK6, CSPG4, RPL8, SEC61A1, C1orf226, DLEU7, EIF4EBP2, AHSP, PPP1CB, ZNF415, RPL22, ETHE1, GAL3ST3, PPP1R3B, CACNG6, SNX27, ZNF786, TNNT2, ANKRD36C, IL10RB, NHSL1, AHNAK, HOXB6, NRGN, BCL2L10, TPGS1, CATSPERQ, CIBAR1, CYB5R1, PHACTR1, CNMD, DNAJC22, PARP1, FUT1, FKBP1A, NENF, GPRIN1, GLI2, FIS1, BTN3A2, AFG3L2, HDGF, BARX1, ORAI2, SMPD1, UNC93A, TBC1D20, MPDU1, TBL2, RAB29, KCNQ2, GRB7, TRIM54, TATDN3, TBC1D8, PELP1, LRRC20, HIRIP3, FOS, EXOG, DLGAP3, SNTG2, SDK2, CRLF3, NOS1, BPGM, EFEMP2, ADGRE5, KIRREL2, CCDC82, LRP1, TNRC6B, LGALS8, ZNF665, FGF7, EPN2, TCF3, TMEM183A, DUSP10, RORB, TMIE, ZBTB1, C1QTNF1, LAPTM4B, ETFB, NUS1, RGS20, CAPNS1, CPTP, SALL1, ZNF816, CHPF2, TBCA, NBPF10, BICD1, TCOF1, ROMO1, SERAC1, USP48, KDM5B, UPK1A, PRUNE2, WDR86, ASRGL1, ATP5F1A, ZNF473, ANXA11, CUEDC2, ZNF813, DOLK, EXT2, HOXB5, MACROH2A1, SNRNP70, FLYWCH1, SORCS3, HSD17B12, SCML1, SNW1, TTC9, EIF4A2, RAB11FIP1, PAIP2B, BICDL2, PHF20, USP28, ZNF28, HLA-DPA1, TAPBP, NNAT, GPR27, ARFIP2, SP4, COMMD3, TRAPPC8, CFL1, PALM3, C1orf198, CR1L, RALGPS1, RRM2B, ZNF57, NRN1, DBNL, FANCD2, IFT22, PAF1, DFFB, LMX1B, MARCHF8, TRIM73, SLC29A1, HS1BP3, CECR2, TAF5, CDC42BPG, ZCCHC24, SH2B2, LSM4, NPM2, USP39, CBX8, PINX1, CCDC89, RAB17, DOCK7, HTR3A, HRK, GYG2, NCAPD3, TTF1, DCP2, KEAP1, PLP1, RNF187, AZIN1, CTSZ, NDUFA9, EMB, HK1, ANKRD46, COBL, H2AC12, SETD7, ACTR1A, OGFOD3, HLA-DRA, RAP1GAP, USP32, TMEM102, NMU, P2RX4, IGLON5, TMEM74B, OAZ2, RPL21, HNRNPAB, CALD1, SGSM1, CD19, ZNF331, EGLN2, ZNF738, ELL3, TDRKH, FTH1, NFE2L3, DAG1, IRF9, PDZD4, DYRK4, TRMT11, GNL1, XPO7, ERVH48-1, ALPP, ARSL, ATAD5, ALDH3A2, TOR4A, CDH3, TDRP, RAB11FIP4, ZBTB17, MYL9, STRN4, PPP1R1A, PRSS8, KCTD21, CDKN2D, GAS1, ILF3, FOXD3, CACNA1A, KLF11, TCEAL9, HLA-A, INF2, HIF3A, TMEM59L, KCNK9, YBX2, ACAD9, IGFBP2, ZNF761, ZNF652, CYBC1, UBE2Z, CHURC1, PIPOX, GABRP, DDX6, FAM117A, GREB1, AKT1, YJU2B, P2RX7, AARS2, BLACAT1, C19orf81, RECK, RBM24, B3GAT1, CKMT1A, SYN3, B4GALNT3, RUSF1, CCND2, FYCO1, FOXA3, PRKCB, FBXO9, NPTX2, SKAP2, AFDN, NFATC4, ARHGAP8, SYDE1, SEC22C, MFSD12, ZMAT4, PLCD1, FKBP4, PSME2, WFDC2, ADAT2, SLC7A8, BCL7B, CYB561D2, LTO1, KMT5C, MLEC, TMC4, CHFR, CDCA4, ARL17B, PWWP2A, GPC3, MTHFD2, TBC1D9, TLK1, GLB1L3, GRHL1, ZNF575, ARFRP1, KDF1, RNH1, TSR3, SLC12A5, MANEAL, TP53I3, LRRC4B, CNOT3, SAP25, XG, MDH1, FOXP1, CORO2A, TMEM41A, GNAL, EIF2B2, F2R, MLLT10, RPS3, ZNF618, KCNK1, IRX2, USP9X, MT1G, CTSB, ZNF878, RAB8B, OIP5, ZBTB3, STRBP, MGME1, SLC16A11, CHMP3, RAB37, SCN5A, TMEM170A, ZFP42, CHRNA5, AKR1B1, THOC6, NR1H2, A2ML1, RPS24, KHNYN, TNC, NMRK2, STAU1, ACOX3, CDK16, TMEM88, DLAT, PIK3C2A, PODXL, PLAUR, RAC1, CHD9, RPS9, LRRC49, ANTXR2, LGR4, PCSK1N, NSF, CYP26A1, DYSF, ACTR6, PAK1, IGFLR1, TGOLN2, HDAC10, HOXB4, H2BC26, PCOLCE, PRICKLE2, RASSF1, DDX43, RAB1B, BAIAP2L2, SORL1, CBX2, SSBP4, AEN, HTRA1, KCNC3, PGLS, MGAT4A, PLEKHA2, LSM7, RND3, NDRG2, CRELD2, ZNF888, FOXH1, ATP11A, THOC3, POLR1G, ATP12A, PIP5K1C, TOMM20, SLC25A29, BAD, MRPL11, COMMD6, HOXB2, RPS16, WLS, EPHA8, NDUFS2, CAPN6, RPS27A, HOXA6, KRT19, PRDM4, RBCK1, SLX4IP, RPL23, SEMA6B, MZT2B, TMEM63A, RTBDN, WDR46, NR1D2, MAD2L2, CA12, HLA-DOA, PRRG2, CASKIN1, CD151, SLC35A2, ZRSR2, WWC1, NR6A1, PIH1D2, DLGAP4, BCAT2, CHAF1A, EFCAB10, MMP25, HMGB2, ZDHHC23, BUB1B, ERCC1, PIK3IP1, MYO5C, MRPL43, PYY, CYP2B6, UBR5, MYH14, BCR, PLEKHA6, SRRM2, SAR1A, MARCHF4, ERBB2, RFXANK, AP1M2, ADPGK, FOXC1, NCSTN, AGAP1, RYBP, SUN3, NRDC, ACTMAP, MAPT, CELF5, PTPN5, RCOR1, ARPC3, FRAT1, CHRDL1, ZNF765, SLC39A7, PNMA8A, GABRB3, NCS1, CHST8, C2CD4C, KLKB1, HOXA5, CHST6, FAM222B, TESC, SRXN1, NT5M, JDP2, BMPR1A, SH2D2A, DRC12, COPZ1, ZIC5, ZNF496, LMOD1, CRYAB, ADGRL1, ZNF782, TEX261, PCBD2, DNMT3B, BID, ETNK2, GIGYF2, FEZF1, DDX42, EXOSC9, BEX2, ZMYM1, JPH1, RGMB, RPL13A, C22orf39, NUP107, F11R, MARVELD3, TINAGL1, GRIK5, JPH4, KMT2B, HAS3, SNX10, OARD1, DKKL1, CARD11, FDFT1, DNMT3A, AASS, CHN2, CDT1, MRPS9, ATP1B2, ENG, CFAP263, ANKRD24, AP3S2, KLHDC9, ATP1A3, LZTS3, USP31, MAST1, JKAMP, GFY, PRDM14, FBXW5, HAPLN4, TMED1, KCNN1, CRYBG2, CSRP1, FLVCR1, BTN3A3, SLC18A2, BCL3, RIPK1, TRAPPC6A, PHC1, ZNF517, MYDGF, ZNF160, PARP16, FAT3, GSTK1, FAM169A, SPATS2L, SDC3, CPNE8, PLEKHG4B, INAVA, BTG1, LGI4, EIF2AK4, RTF2, DHX40, PHPT1, DHRS11, PSMB6, CBR4, RBM8A, TMEM259, HNF4A, CA4, LIX1L, EFNA2, HEXA, PLCB2, GAD2, CHRNA4, CISD3, ZBTB47
Column: media-4.xlsx-S3_genes-gene

Paper: PMC10592962 (part 4 of 4)
